Paper: PMC11405266
Source: Rummagene, which extracts columns of genes from supplementary tables. Genes are given as human symbols even where the study used another organism, and not in the table's order.

Column: 41591_2024_3164_MOESM3_ESM.xlsx-TS1_ProtAge_APs-Gene_name
Genes (203): ACRV1, ACTA2, ADA, ADAMTS13, ADAMTS15, ADAMTS16, ADAMTSL5, ADGRG1, AFP, AGER, AGRP, AHNAK2, ANGPT2, BAG3, BCAN, BGLAP, BOC, BSG, C19orf12, C1QL2, C6orf58, CA14, CA4, CALB1, CCDC80, CCL28, CCN5, CD1C, CD248, CD8A, CD93, CDCP1, CDH2, CDH3, CDHR2, CDON, CELSR2, CFHR5, CHGB, CHIT1, CHRDL1, CHRDL2, CKAP4, CLEC14A, CNTN5, COL15A1, COL6A3, COL9A1, CR2, CRH, CRTAC1, CRYBB2, CSPG5, CST1, CST5, CTHRC1, CTSF, CTSV, CXADR, CXCL12, CXCL14, CXCL17, CXCL9, CYB5R2, CYTL1, DCBLD2, DCN, DIPK2B, DKK3, DKKL1, DLK1, DMP1, DPEP2, DPT, EDA2R, EDDM3B, EDIL3, EFEMP1, EFHD1, EGFR, ELN, ENAH, ENG, ENO3, ENPP2, ENPP5, ERBB4, FABP4, FAM3B, FAP, FAS, FASLG, FBLN2, FCRL2, FGF5, FSHB, FSTL1, GAS6, GDF15, GFAP, GFRAL, GHRL, GIP, GIPC2, GP2, GZMB, HAVCR1, HMCN2, HSD11B1, IGDCC4, IL17D, IL5RA, IL7R, INSL3, ITGAV, ITGB5, ITGBL1, KIF22, KIT, KLK14, KLK3, KLK4, KLK7, KLK8, KLRF1, L1CAM, LACRT, LECT2, LHB, LMOD1, LPO, LTBP2, LYPD3, MAMDC4, MATN3, MEP1B, MEPE, MERTK, MFGE8, MLN, MMP12, MOG, MXRA8, NCAN, NEFL, NME3, NOTCH3, NPL, NPTX2, NTF3, NTF4, ODAM, PAEP, PAMR1, PINLYP, PKD1, PLAT, PODXL2, POMC, PRELP, PRL, PRND, PROK1, PSPN, PTGDS, PTN, PTPRM, PTPRN2, PTPRR, PTPRZ1, REN, RET, RGMA, RGMB, RLN2, ROBO1, RRM2, SCARF2, SCG2, SCG3, SCGB1A1, SDK2, SEPTIN3, SOD2, SORCS2, SOST, SPINK1, SPON2, SPRR3, SRPX, SUSD2, SUSD5, TFF1, THBS2, TNFRSF11B, TNFRSF13B, TNFSF13, TNXB, TSPAN1, WFDC2, WIF1, WNT9A, XCL1

Column: 41591_2024_3164_MOESM3_ESM.xlsx-TS2_ProtAge20_APs-Gene_name
Genes (20): ACRV1, AGRP, CDCP1, COL6A3, CXCL17, EDA2R, ELN, ENG, FSHB, GDF15, GFAP, IGDCC4, KLK3, KLK7, LECT2, LTBP2, NEFL, PODXL2, PTPRR, SCARF2
